Paper: PMC10138180
Source: Rummagene, which extracts columns of genes from supplementary tables. Genes are given as human symbols even where the study used another organism, and not in the table's order.

Column: foods-12-01638.nxml---; foods-12-01638.nxml--Trial
Caption: C, and unsprouted sorghum (S)) used for the creation of blends are shown in **Table 4**  Price ($/kg) of flatbread formulations based on raw material (W, T, S, and C flours) costs in Sierra Leone, Tanzania, Burundi, and Togo. W, wholewheat flour; T, tapioca; S, unsprouted sorghum flour; C, cowpea wholemeal flour-WTSCF1F2F3F4F5F6F7F8F9
Genes (9): ATP5PF, F10, F11, F2, F3, F5, F7, F8, F9

Column: foods-12-01638.nxml--Flour
Genes (8): ATP5PF, F2, F3, F5, F7, F8, F9, TBXT
